Paper: PMC5923273
Gene lists read by software from the paper's tables and supplementary files (Rummagene). Names were converted to human gene symbols, whatever the organism studied; row order is not kept.

Column: 41598_2018_Article_25042.nxml--Conventional_Approach
Caption: targets. The top ten list of proteins generated by this approach are GRB2, FYN, PIK3R**1**  The top rank proteins of CaI through conventional and KFC methodsGRB2FYNPIK3R1CBLJAK2LCKLYNSYKJAK1SOCS3
Genes (11): AKT1 ALB CALM1 DCX EGFR INS JUN SRC TNF TP53 UBC

Column: 41598_2018_Article_25042.nxml--Our_Approach
Caption: targets. The top ten list of proteins generated by this approach are GRB2, FYN, PIK3R**1**  The top rank proteins of CaI through conventional and KFC methodsGRB2FYNPIK3R1CBLJAK2LCKLYNSYKJAK1SOCS3
Genes (11): ADCY2 AKT1 FYN GRB2 INS JUN KNG1 QPCT SRC TP53 UBC

Column: 41598_2018_Article_25042.nxml--Unnamed_3
Caption: targets. The top ten list of proteins generated by this approach are GRB2, FYN, PIK3R**1**  The top rank proteins of CaI through conventional and KFC methodsGRB2FYNPIK3R1CBLJAK2LCKLYNSYKJAK1SOCS3
Genes (10): AKT1 EGFR FYN GRB2 JUN PTPN11 SRC STAT3 TP53 UBC

Column: 41598_2018_Article_25042.nxml--Unnamed_4
Caption: targets. The top ten list of proteins generated by this approach are GRB2, FYN, PIK3R**1**  The top rank proteins of CaI through conventional and KFC methodsGRB2FYNPIK3R1CBLJAK2LCKLYNSYKJAK1SOCS3
Genes (10): CBL FYN GRB2 JAK1 JAK2 LCK LYN PIK3R1 SOCS3 SYK
